Paper: PMC6331485
Gene lists read by software from the paper's tables and supplementary files (Rummagene). Names were converted to human gene symbols, whatever the organism studied; row order is not kept.

Column: Data_Sheet_4.xlsx-Upregulated-Gene_Symbol
Caption: Table **4**  Microsoft Excel File complete results of expression intensities with changes up or down by more than 1 log2 comparing between highest expressing (high B) and medium FtMt expressing clones  Click here for additional data file
Genes (117): ABHD3, ADAMTS9, ALG5, ARHGAP26, ARHGAP36, BICD1, BMP8B, CAMK4, CCDC152, CD58, CD99, CDC25C, CDH11, CDK1, CENPI, CENPN, CHRM3, CNTNAP5, DBH, DCLK3, DKK1, DUSP4, EGR3, ELMOD2, ENPP2, ESCO2, EYA1, FAHD2A, FAM162B, FAM53A, FAXDC2, FBXO5, GAL, GALNT6, GDF15, GEM, GXYLT2, H4C3, HECTD1, HS3ST5, HS6ST2, HSPA4L, ID1, IGFBP4, INHBA, ITGB5, ITPR1, JAK2, KDM1B, KIF20B, LAMA4, LRRTM1, LYN, MAN1A1, MBNL3, MSN, MTFR2, MYBL2, NAALAD2, NCAPH, NHLH2, NPTX2, NR3C1, NUP62CL, OPA3, OSBPL3, PDE4D, PDGFC, PDLIM3, PDZRN3, PFDN1, PI15, PIDD1, PLXNA4, POLR2C, PRNP, PRSS12, PRTFDC1, PTPRM, RAD54L, RBPMS2, RGS8, RHEB, RIT2, RLN2, ROBO2, RYR1, SAMD9, SFXN4, SIPA1L2, SLC4A7, SLC6A2, SLCO4C1, SLIT2, SMIM13, SNCAIP, SOCS4, SORBS2, SORCS1, SPATA18, STK26, SYT4, THSD7A, TMED3, TMEM108, TNFRSF10A, TRAF3IP2, TSPAN13, TSPAN15, USB1, VSTM2A, WDR4, ZEB2, ZNF229, ZNF230, ZNF764, ZSWIM9

Column: Data_Sheet_4.xlsx-Downregulated-Gene_Symbol
Genes (229): ABCC9, ABCG1, ACOT11, ACSF3, ADM, AFAP1L2, AGMAT, AGTR1, AJAP1, AKAP8L, ALDH8A1, ANKRD26, ANKRD52, ANPEP, ANTXR2, AOPEP, ASIC1, ATP11A, ATXN3, B3GAT3, BCAR1, BCL11A, BCO2, BICC1, BKGD, C14orf39, C7, CACNA1C, CACNB2, CADM3, CADPS, CALCA, CALCB, CALY, CDC42BPA, CEP295, CFAP97, CHCHD10, CIBAR1, CIMAP1B, CIZ1, CLMN, CNPY2, CNTLN, CNTN1, CTSE, CXCR4, CYP2C9, DCLK1, DENND1B, DISP2, DKK2, DOC2B, DRC3, DST, DTX4, EDIL3, EIF1, ELAVL2, EPHA10, ERAP1, ERBIN, ERICH1, EYA3, FAM228A, FAM43A, FAM78B, FAM89A, FDFT1, FHDC1, FMOD, FREM1, FZD7, GABRR2, GARNL3, GPR155, GRIA3, GRM7, HEMK2, HESX1, HGSNAT, HIF3A, HNRNPD, HOMEZ, HPCAL4, HTR2B, ID4, IGF1R, IHO1, IL7, INSL3, IRX3, ITGA6, JAK3, KCNMA1, KCNQ3, KIF6, KIT, KLF9, KMT2A, KRABD1, KSR2, LAS1L, LDLRAD4, LGALS14, LHFPL2, LIMCH1, LINGO2, LMBR1, LMF1, LMLN, LMO4, LPAR1, LRRFIP1, LRRIQ3, LUC7L, LUZP1, MAFB, MAP2K7, MAP3K2, MAP3K5, MAPK13, MAPT, MDM2, MLPH, MMP28, MMRN2, MRAP2, MT-ATP6, MUC20, MYCL, MYO15A, MYOZ3, NEDD9, NEGR1, NEURL1, NFIA, NFIB, NLGN2, NRXN1, NUMBL, OAS1, ODR4, OSBPL10, PACC1, PACRG, PCBP2, PCDH17, PCDH18, PCDH9, PCDHB16, PCDHB9, PDIA2, PKD1, PLAGL1, PLAGL2, PLD5, PLXNC1, PPIL2, PPM1K, PPP2R2B, PPWD1, PRKCA, PTGR2, PUS10, RAB3C, RARB, RASAL2, RBPJ, ROS1, RPS6KA4, SCAI, SCPEP1, SCUBE3, SDC2, SEC16B, SEMA3C, SERPINB8, SERPING1, SGPP2, SHISA3, SHISA5, SIRT2, SLC7A14, SLC8A1, SMIM3, SNCA, SP110, SPECC1, SPTLC2, SRD5A3, SRSF4, ST8SIA2, STH, SYBU, TAFA4, TAMM41, TAS2R10, TBX2, TIA1, TLE1, TMCC3, TMEM100, TMEM178A, TMEM74, TMEM74B, TNFSF13B, TNIK, TPGS2, TRIM37, USP13, VPS26A, WDR37, WNK3, WNT2B, WNT6, XPNPEP3, YPEL2, ZMIZ1, ZMIZ2, ZNF117, ZNF169, ZNF467, ZNF471, ZNF479, ZNF503, ZNF555, ZNF577, ZNF664

Column: Data_Sheet_3.xlsx-Upregulated-Gene_Symbol
Caption: untransfected cells (Complete gene lists for Table 5, 6 are included in Supplemental Files **3**)  Microsoft Excel File complete results of expression intensities with changes up or down by more than 1 log2 comparing between medium expressing clone and untransfected cells  Click here for additional data file
Genes (180): ABHD13, ABRACL, ACTA2, ADAM23, ADAMTS20, AGGF1, AGO4, AHNAK, AJUBA, ALKBH5, ANKRD11, ANXA2, AP5M1, ARID4B, ATAD3B, ATP6V0E1, ATRNL1, BAG3, BEND6, BTG2, CADM3, CALCA, CALCB, CCDC169, CCNA1, CCNJL, CCNYL1, CDK12, CDKN1A, CEBPB, CEP104, CFAP95, CHCHD10, CHRM1, CIBAR1, CPED1, CTSS, CYP26A1, DCLK1, DCLRE1B, DDAH1, DDX60L, DENND1B, DTX3L, EDIL3, EGR1, ERI1, FAM111A, FAM43A, FN1, FOXC1, FRMD3, GABRR2, GDF15, GFER, GLRX, GNG11, GNG2, GPX3, GYG1, HEBP2, HOXA13, HOXD10, HPCAL1, HTR2B, IGSF11, IHO1, IL13RA1, INHBA, INSIG1, INTS6, IRGQ, ITGA6, KCNK1, KCNMB4, KCTD12, KIF16B, KITLG, LDLRAD4, LHFPL2, LMO4, LONRF2, LRRN3, MAFB, MAP4, MAPK11, MATN2, MB21D2, MEST, METRN, METTL8, MGST1, MMP28, MSN, MTUS1, MYRIP, NEDD9, NEGR1, NEK1, NLGN1, NQO1, NSMAF, NTNG2, NUDT17, OLFML3, OXR1, P2RY4, PDSS1, PGLS, PHLDB2, PIP4K2A, PLAT, PLD5, PLEKHA6, PLIN3, PLK2, POPDC3, PPIC, PPP1R3B, PPP2R2B, PRKCH, PRMT2IP, PTX3, RASL10B, RDH10, RGS13, RGS2, RILPL2, RNF152, SDS, SERTM1, SETDB2, SGK1, SKIL, SLC2A6, SLC35F1, SLC7A11, SMARCD3, SMIM3, SNAI2, SNCA, SNX10, SPATA18, SPATS2L, SPP1, SPRED3, SPRY1, SSH2, ST6GAL1, SYK, TBL2, TBX2, TBX3, TCERG1L, TENM1, TFPI2, THSD4, TM6SF1, TMEM74, TNS3, TPM4, TRIB2, TRIM46, TRIM62, TRPV5, TSLP, TSPAN12, TXK, UBE2QL1, UGT1A8, UNC5B, UPP1, USE1, VCAM1, VIM, VIP, ZCCHC24, ZDHHC2, ZDHHC21, ZNF92

Column: Data_Sheet_3.xlsx-Downregulated-Gene_Symbol
Genes (196): ABCA12, ABHD3, ABI3BP, ABTB3, AJAP1, ALG5, AMH, AQP1, ARHGEF10, ARPP21, ATP11B, ATP8B1, AURKB, BAIAP2L1, BICD1, BMP8B, BRSK2, C1orf226, C21orf58, C5orf63, CACNA1D, CALML4, CAMK4, CARTPT, CCDC122, CCDC152, CCNF, CCSER1, CD99, CDC25C, CDKN1C, CDT1, CENPF, CEP152, CFAP69, CFAP91, CHGA, CKAP2, CMKLR2, CNTNAP5, DBH, DCLK3, DDX50, DLK1, DMAC2, DMD, DPP10, DPY19L2, EFNA5, EME1, ENPP2, EPAS1, ERI2, EYA1, FAHD2A, FAM162B, FANCA, FANCC, FANCD2, FAXDC2, FBXO43, GALNT6, GDF10, GEM, GFRA3, GOSR2, GPC1, GRIA2, GRM8, GTSF1, GUCY1A1, GYG2, H4C3, HAUS5, HJURP, HM13, HNRNPD, HS6ST2, ICA1, IGFBP7, INSM2, ITGB5, ITK, KCNG3, KCNQ5, KIF20B, KIF23, KRIT1, LAMA4, LEPR, LINGO2, LMBRD1, LPAR1, LSAMP, LYN, MCAM, MDC1, MLLT3, MRPL39, MYCN, N4BP2L1, N4BP3, NAAA, NAALAD2, NCAPH, NHS, NPL, NPY2R, NR3C1, NUP62CL, NXPH1, OLFM1, OTUD4, P2RX7, PAPPA, PARP12, PDE10A, PDZRN3, PELP1, PHLDA1, PIDD1, PLEKHH2, PLK4, POLK, PRTFDC1, PTPRM, RAD54L, RBMX, RDH5, RGMB, RGS8, ROBO2, RPH3A, RPS9, RTKN2, SCAF11, SEMA3F, SEMA6A, SENP7, SFXN4, SGO1, SLC16A10, SLC18A1, SLC1A2, SLC1A4, SLC38A10, SMC5, SMO, SMOC1, SMURF1, SORBS2, SOX9, SPAG4, SPATA6L, SPC24, SPOCK1, SRSF11, STK3, STON2, SULF2, SYTL4, TANC2, THSD7A, TMEM59, TNFRSF10A, TNFRSF13C, TOX, TRIM59, TXNIP, UCN, UNC5A, USB1, USP33, USP51, UTRN, VEGFA, VSNL1, WNT2B, XK, ZEB2, ZGRF1, ZNF155, ZNF229, ZNF230, ZNF367, ZNF492, ZNF551, ZNF583, ZNF608, ZNF662, ZNF704, ZNF718, ZNF764, ZNF804A, ZNF99, ZSWIM9

Column: Data_Sheet_2.xlsx-Upregulated-Gene_Symbol
Caption: Table 4 presents the top **2**  Microsoft Excel File complete results of expression intensities with changes up or down by more than 1 log2 comparing between highest expressing clone (HighB) and untransfected cells  Click here for additional data file
Genes (212): ACTA2, ADAM23, AGFG1, ANKRD11, ANXA2, ANXA4, ANXA5, APOBEC3C, ATP6V0E1, ATP7A, ATRNL1, BAMBI, BEND6, BLOC1S2, BTG2, CALCA, CAST, CCDC169, CCDC85B, CCNJL, CCNYL1, CD58, CDKN1A, CEBPB, CEP104, CFAP95, CHD9, CHRM1, CHST11, CLIC4, COIL, COLEC11, CPED1, CYB561, DCLK1, DCUN1D1, DDAH1, DPH3, DPYSL3, DTX3L, DUSP5, EDIL3, EGLN1, EGR1, EGR3, ENSA, ESRRG, FAM53A, FDX1, FERMT2, FN1, FRMD3, FXR1, GADD45A, GATA4, GBE1, GDF15, GFER, GLRX, GNG11, GNG4, GNG8, GOLIM4, GPNMB, GREB1L, GRK5, GYG1, HDAC8, HEBP2, HELLS, HLA-C, HPCAL1, ID1, ID2, IER5, IGFBP4, IGSF11, IL13RA1, INHBA, ITPR1, JUNB, KALRN, KCNK1, KCTD7, KITLG, KLHL7, LARS2, LGALS1, LMNA, LONRF2, LRRN3, LRRTM1, MAN1A1, MATN2, MBNL3, MEST, MGST1, MICALL1, MPV17L2, MSN, MTUS1, NAT1, NEK1, NHLH2, NLGN1, NOPCHAP1, NPC2, NQO1, NTNG2, NUBP2, NUDT14, NUDT17, NXPE3, OLFML3, OSBPL3, OXR1, PDE6D, PDGFC, PGLS, PHLDB2, PI15, PIP4K2A, PLAAT1, PLAAT3, PLAT, PLEKHA6, PLK2, PLPP3, PLXNA2, PLXNA4, PMAIP1, POLE4, POPDC3, PPARD, PPIC, PRKCH, PRNP, PRSS12, PTGES2, PTGR1, PTN, PTX3, RAB11FIP4, RARA, RASSF8, RDH10, RFLNB, RGS13, RGS2, RILPL2, RPS27L, SCG2, SDF2L1, SERP2, SGK1, SIPA1L2, SKIL, SLC2A6, SLC35F1, SLC41A2, SLC7A11, SLIT2, SMIM13, SNAI2, SOCS4, SPATA18, SPATS2L, SPP1, SSH2, ST6GAL1, STAT3, STK17B, STS, STX7, SYK, SYNGR2, SYT4, SZRD1, TBX3, TCERG1L, TENM1, TFPI2, TFRC, THSD4, TIGAR, TLE3, TLX2, TMEM108, TMEM150C, TMT1A, TNFRSF10B, TPM4, TRAF3IP2, TRIB2, TSLP, TSPAN12, TSPAN13, TSPAN15, TSPAN8, TTC7A, TUBB6, UBE2F, USB1, VCAM1, VCAN, VIM, VIP, WDR1, ZCCHC10, ZCCHC24, ZDHHC2, ZMAT3

Column: Data_Sheet_2.xlsx-Downregulated-Gene_Symbol
Genes (424): ABI3BP, ACOT11, ACSF3, ADAM21, ADAMTS17, ADAT2, ADCYAP1R1, ADGRA3, ADGRB2, ADM, AFAP1L2, AGBL3, AGTR1, AIG1, AJAP1, AKAP10, ALAD, ALDH8A1, AMH, ANK2, ANKRD33, ANKRD6, ANPEP, AP1G2, AQP1, ARHGEF10, ARHGEF7, ARMCX4, ARMH1, ARPP21, ARRDC4, ASIC1, ATG10, ATP11A, ATP2B2, ATP8B1, ATXN3, AUTS2, AVIL, BBIP1, BCAR1, BICC1, BKGD, BOC, BOK, BRWD1, C14orf39, C15orf40, C1QTNF3, C1orf226, C22orf39, C5orf63, C7, CADPS, CAMK1, CAND1, CARTPT, CBR4, CCDC122, CCDC136, CCNL2, CCSER1, CDKN1C, CEP295, CEP41, CFAP20DC, CFAP91, CHCHD3, CHD2, CHD6, CIMAP1B, CIZ1, CLMN, CNOT12, CNTN1, CNTN4, COL4A1, COPA, CPPED1, CRIPT, CRYGS, CSTF3, CTSF, CXCL1, CXCR4, CYP1B1, CYP2C9, CYRIA, DAPP1, DBF4B, DCLRE1C, DDI2, DHFR2, DIAPH2, DLK1, DMD, DMXL1, DNAJC13, DNHD1, DOC2B, DPP10, DPY19L2, DRC3, DST, DYNC2LI1, EED, EIF1, ELAVL2, ELF2, EMC3, EPB41, EPB41L4B, EPCAM, ERAP1, ERI2, ERICH1, ERP27, EVL, FAM228A, FBXO43, FGFR1, FJX1, FMOD, FREM1, FUT9, FZD7, G3BP1, GALNT15, GALT, GDF10, GFRA3, GLCCI1, GNRH1, GOLGA8A, GON4L, GOSR2, GPATCH2L, GPATCH4, GPR155, GPR173, GPR180, GRIA2, GRIA3, GRIK5, GRM8, GSDMB, GTSF1, HDAC9, HELZ, HERC1, HESX1, HFE, HFM1, HGSNAT, HIF3A, HNRNPD, HNRNPH1, HNRNPM, HNRNPU, HOXD4, ICA1, ID4, IFT25, IGF2R, IGFBP5, IGFBP7, IL7, INSM2, IRX3, IRX5, ISYNA1, ITGA2B, KAT6B, KCNMA1, KCNQ5, KIAA1217, KIF26B, KIF6, KIFC2, KIT, KIZ, KLF9, KLHL5, KLHL8, KMT2A, KRABD1, KRT25, L3MBTL1, LAMA4, LAS1L, LEFTY1, LEPR, LINGO2, LINS1, LMNA, LOC105369889, LOXL2, LPAR1, LPCAT4, LRP2BP, LRRC39, LRRFIP1, LTV1, LUC7L, MACROD1, MAGI1, MAP3K8, MCAM, MCPH1, MDM4, ME3, MED28, MED6, METTL6, METTL9, MGA, MGAT3, MIA2, MPZL1, MRAP2, MSS51, MT-ATP6, MUC20, MXRA8, MYCL, MYCN, MYNN, N4BP2L1, N4BP2L2, N4BP3, NAALAD2, NACA, NASP, NBR1, NEDD9, NEGR1, NEUROD1, NFIA, NFIB, NHLRC3, NHS, NPEPL1, NPL, NPY2R, NUMBL, NXPH1, ODF2L, ODR4, P2RX7, PABPC1L, PARD6B, PCDH9, PCDHA9, PCMTD2, PDE10A, PDGFRA, PDIA2, PHLDA1, PIGL, PLAGL1, PLAGL2, PLCE1, PLCH1, PLCXD3, PLD5, PLEKHH2, PNISR, POGZ, POLR2J2, POU2F2, PPP2R2B, PPWD1, PREPL, PRKAA1, PRKAR1A, PRKCA, PRLR, PROM2, PRR11, PRTG, PTGR2, PUS10, RALGAPA1, RARS2, RASAL2, RBM6, RDH5, RECQL5, RGMB, RGS11, RHOT1, RHOXF1, RIMKLB, RNF150, RPH3A, RPL5, RPS6KA6, SCAF11, SCG5, SCPEP1, SDC2, SDCCAG8, SEC16B, SEMA3F, SEMA5A, SEMA6A, SENP7, SERPING1, SFRP1, SGPP2, SHC3, SHISA3, SHISA5, SIRT2, SLC16A10, SLC18A1, SLC1A2, SLC22A3, SLC25A27, SLC38A10, SLC7A8, SLC8A1, SLCO1A2, SLF1, SLIT1, SMC3, SMIM14, SMURF1, SNAP25, SNRPB2, SOBP, SORBS1, SORBS2, SORD, SORL1, SOX9, SP110, SPAG4, SPATA6L, SPOCK1, SPTLC2, SRSF1, SRSF4, STK3, STX6, SULF2, SYCE1L, SYCP2L, SYNE2, SYTL4, TAFA4, TAMM41, TANC2, TARBP1, TAS2R10, TBC1D30, TERT, TFAP2E, TIA1, TIMP3, TIPE1, TLCD4, TLE1, TLE4, TMCC3, TMEM100, TMEM145, TMEM161B, TMEM178A, TMEM232, TMEM74B, TNFRSF25, TNIK, TPM2, TRIM73, TRMT10B, TTC14, TTC9B, TXNIP, UCN, UNC5A, UQCC2, USP13, USP33, USPL1, UTRN, VEGFA, VPS26A, VSNL1, WBP2NL, WDFY2, WDR17, WDR27, WDR37, WNK3, WNT2B, YPEL2, ZAR1, ZC3H7B, ZCCHC4, ZFP36L1, ZMAT1, ZMIZ1, ZMYM2, ZNF117, ZNF155, ZNF24, ZNF362, ZNF404, ZNF471, ZNF479, ZNF485, ZNF492, ZNF496, ZNF503, ZNF577, ZNF583, ZNF608, ZNF620, ZNF664, ZNF718, ZNF804A, ZNF83, ZSCAN30

Column: fnmol-11-00470.nxml--GeneSymbol
Caption: and untransfected neurons for ID1, ID2, and ID3, but reduced expression for ID4 (Table **7**)  Differential expression of genes associated with neuronal structure and differentiationID1ID2ID3ID4MYCMYCNPCNANEFLNEFMNEFHSNAP25MAPTMAP2THDBHAPPSNCA
Genes (39): CADPS, CALCA, CALCB, CD99, DST, FAM162B, GALNT6, GDF15, GRIA3, HIF3A, ID1, ID4, ITGB5, ITPR1, KIT, LDLRAD4, LYN, MBNL3, MMP28, MRAP2, MSN, MYBL2, NAALAD2, NEGR1, NHLH2, OSBPL3, PLD5, PPP2R2B, PTPRM, RBPMS2, RIT2, SFXN4, SLC8A1, TAFA4, TMEM100, TMEM178A, TMEM74, TNFRSF10A, WNT2B

Column: fnmol-11-00470.nxml--Gene_Symbol
Genes (17): APP, DBH, ID1, ID2, ID3, ID4, MAP2, MAPT, MYC, MYCN, NEFH, NEFL, NEFM, PCNA, SNAP25, SNCA, TH
